Source: Rummagene, which extracts columns of genes from supplementary tables. Genes are given as human symbols even where the study used another organism, and not in the table's order.

Genes (1221): ERCC2, MTMR10, CD300A, C8orf74, CBR3, EGFL6, TRPV3, DPRX, SMIM31, SENP5, DCLRE1C, MAP4, SCARF1, PRPS2, LYN, OR5AU1, GUCD1, GPR174, RCL1, REEP1, PRRG1, GPCPD1, ZIM3, CLCC1, LHFPL1, PLPP6, NSDHL, ZNF554, RNF130, CREM, ATAD5, ZXDC, AFF1, PFKFB1, SPATA22, PLEKHB2, KIF13A, TTYH2, ART1, RPF2, SULT2A1, GRK3, ADCY2, PSKH2, SULT1C3, ARL13A, CDCP1, TUBGCP5, AADACL3, LIMS1, TSEN54, TMEM254, CNTN6, CHORDC1, TEX101, TLCD3A, NKAP, PITRM1, CHN2, PDCD1LG2, SLCO1B1, NUDT10, AP3S1, PDXDC1, MIS18BP1, ARHGEF5, ZFX, ZNF695, STK38L, OR1E2, MOB3B, IMMP2L, AGTR2, KIF25, AR, MAGEB2, DCDC2C, P2RX1, RTKN2, ITGAE, SULT1C2, NLRP3, ZNF697, SH2D4A, SRBD1, SCCPDH, CYP2C8, PIP5K1B, CEP20, OR13G1, KLHL22, LEPR, NFKBIA, HDHD5, KCNMB3, PIWIL1, SAXO1, PRAG1, AATF, MAGEA11, MOSPD2, ENTREP2, IMMT, ARPP21, CPXCR1, BMX, GUCA1C, ABCG8, ZNF813, HS3ST3B1, DGKB, KLHL8, LVRN, TMX4, ZSCAN5A, SNRPC, P2RX6, CTNS, RECQL5, ACOT9, CALHM1, COTL1, ULK1, NRCAM, GK5, PCDH11X, FH, SHCBP1, ARL14EPL, RANBP1, LRRC74B, MAP2K3, ADAMTS2, CDC45, SDK1, TADA2A, SI, GRIN3A, TASOR2, ZNF350, GABRA3, SLC16A14, ABCC1, AGPAT4, HAO1, BCL9, HEPH, XG, BTK, PGM5, UNG, TMEM185A, TBL1X, NLRP5, BLK, TRIM58, NLRP7, DNASE1L1, NRG3, CDH1, NUTM1, KLK13, MAPK9, RRM2B, FAN1, MED13, SPPL2A, GRPR, MSH2, ARHGAP6, CECR2, ZNF124, XIAP, SLC24A2, B3GLCT, RBAK, MPP1, UMAD1, FUT8, MID1, TGFBR3, RNF125, IL13RA2, ZNF879, LUZP4, GK, ATP6V1G1, FAM168B, LAMA1, SUMF1, ACAD10, ZNF286A, CEMIP2, LINGO2, IGSF1, CTPS2, OR52B6, MYOM2, AKNAD1, BMPR1B, TCP11L1, GLYATL3, DLGAP2, A4GALT, BTRC, PRKCZ, TRIT1, WWC3, GRID2, SMOC2, XAGE5, KIF19, ATM, RAB40A, NRK, GNB4, SLC15A4, KIF1A, LCP1, ZIC3, SMARCB1, ALDH1L1, GPC4, RPH3AL, SOWAHC, SH3RF3, CASKIN2, CD300C, LLGL2, CARHSP1, TMEM87B, MCPH1, MERTK, ADORA2A, NAALAD2, GNL3L, TPCN2, ASIC2, HTR2C, CCDC110, VIT, LTBP1, COL28A1, PDE4D, CNNM4, IFT22, LPCAT1, AFDN, ARVCF, CLPTM1L, SLC25A24, SP140, P2RY4, TMEM268, USP7, ATP2C2, RASGEF1C, CD86, DCAF12, GLOD4, MORC1, BTG3, MAPK3, SEL1L3, TRPM1, MYH2, ADCY8, PRDM16, ZNF615, DZANK1, PSPC1, ACER2, MTMR1, ABR, CERK, SLC41A3, SNAP91, TMEM35A, LAMA5, CSGALNACT1, FXN, SLC2A9, LAIR1, CIMAP2, RREB1, OR1A2, ZNF70, CYB5R4, FMN1, FAM47C, KLKB1, PPARGC1A, SKA2, MT1G, ATP7A, COBLL1, CHM, XRCC2, ANO2, LEPROT, RPL9, APBA2, CHRNA7, MAGEC3, SLC43A2, SLC12A6, AGAP1, ZNF75D, NUP98, OSBPL11, TMEM169, OR52M1, FBXO36, ARMCX1, PRKCE, NCOR1, GEMIN4, MMUT, DERL3, EIPR1, WDPCP, SH3GL2, ADAMTSL3, OR52H1, MAMLD1, TFB2M, HK2, FABP1, PCID2, NR0B1, ZNF679, GPR137B, BHMT, SEMA4F, OXA1L, C1QTNF9B, ATP2A3, ST18, NTM, GRAMD4, EPHX4, CFAP69, PSPH, RB1CC1, COMMD10, ABAT, CRKL, AKAP14, VPS53, NLRP9, BRCA1, PIAS3, STYXL1, OLFM1, FER1L5, KDM4C, SLC7A7, REG3A, C22orf15, SRRM3, ASAH2, CDC42, PPM1B, KLB, NLGN4X, CTNND2, P2RX7, TAMM41, CAP2, MCF2L, GPR142, ACP6, DACH2, PTPRN2, WWOX, KIF26B, THBS2, DNAJC15, RGS7, LMAN2L, FCN1, YWHAE, TCEANC, OR11L1, TNFRSF19, TIMM23B, PIK3CA, ZNF774, EML1, SULT1B1, ATXN3L, ESS2, ARHGEF4, GLRA2, RNF216, CYBB, GP6, SH3KBP1, MTNR1A, ANKS1B, NDE1, RPA3, ANOS1, PRIM2, AHR, VWF, ANKRD35, MYT1L, POLL, BCR, ATP6V0D2, DPP6, MLPH, DLG3, CEP85L, YPEL2, LRP2BP, PPEF1, PAK2, ARHGAP15, OR51Q1, SMYD1, ANKFY1, SLC5A4, RBM19, STEAP2, TYRP1, LAT, ZNF432, UBR5, AIPL1, EFHC2, RTL4, EP400, KANTR, ZNF787, SYAP1, ASB13, NGRN, MSRA, CUL5, SMCO2, SETMAR, ADAT1, ABCC4, ATXN1, CDR2, PLCB4, NLRP4, RAD1, SLC7A3, ALKAL1, AKNA, STK26, ZNF735, CNTN4, COL4A3, STARD8, ERAP1, AGPAT5, BHMT2, MAP3K4, DRC8, OR1A1, NHSL2, KATNBL1, TTLL2, LILRA5, LRRC18, OTUD7A, PRR11, TBC1D22A, CTSB, TBX1, RYR3, IL13RA1, PUDP, SMG8, ADAMTS17, PIK3C3, P3R3URF-PIK3R3, CCL3, SLC38A11, FLYWCH1, SHROOM2, EHF, ANXA11, NANOGNB, FAM149A, BMAL2, CNST, MTM1, PINX1, CALN1, ATG4A, GRM7, MAP7D2, UGDH, SYNRG, SPATA13, DYNC2LI1, ICA1, CRX, PMM2, OR51B5, POLR1A, ANKS4B, SGMS1, WDR1, HIRA, OPN3, FGF13, ADA2, DMXL1, PFKP, GPR173, OR51E1, CD300LF, KLK10, TMEM186, CYB5D2, SYN1, FAT1, RBFOX1, GRIN2A, ZNF613, NMUR1, SGCZ, BTN3A3, HEATR9, FAM178B, TTC22, AADACL4, EDA, IL1RAPL1, ICA1L, VAT1L, DHX8, PASD1, RP1L1, NLRP8, ACOXL, HNRNPH2, NLRC4, CAST, OR13H1, CCL16, FPR3, C11orf65, COX18, ACAT1, XKR6, TRAPPC8, ZNF85, SFTPD, TRMT2A, KLC3, RTL10, GABRE, LRRC28, FAM216B, MIPEP, CMPK1, SYK, ZNF486, GLDC, ANAPC1, NPAP1, ARID5A, TRPC5, CD19, TMEM132D, ZNF555, COLEC11, CCL1, MOSMO, OPHN1, PPP1R13L, RDM1, NDUFS6, PACSIN2, NTF3, ZNF468, DIAPH2, CAMSAP2, RSU1, ZNF275, FANCM, UBE2G1, MSR1, DMGDH, DLC1, AGMO, FAM156A, PGR, PTPRJ, ADAMTSL1, SP110, TRIM5, OR52D1, PI4KA, PARP4, SIMC1, SACK1E, MAFF, TXNRD2, NOX4, DNER, POLA1, PLG, UBE2A, GPR39, BUB1, ACACA, CNTNAP2, NLRP12, ARL15, FBXO40, ZNF74, TEX48, F10, HK3, FGD1, COMT, SEMA5A, CYP2R1, SLC34A2, TEKT3, CCDC102B, KMT2C, SULT1E1, ARMCX5-GPRASP2, TWSG1, FAM117B, SYTL5, ANTXRL, DUSP2, TRDN, ATR, SLC16A10, LITAF, DOCK11, KLHL4, GALNT11, PPP2R5E, NKAIN2, VWA8, IL4R, XKR5, LILRB4, ATP12A, CDC25A, ARHGAP28, STXBP5L, GCSAML, GABARAPL2, ZNF331, ACACB, PRSS55, SLC5A7, DDX52, LILRB5, MAGED1, NIPSNAP2, MKRN2, AIFM3, SULT2B1, KRT8, RALBP1, TAB3, POLQ, HAUS6, ACE2, HAPSTR1, PTPRG, PROP1, APBB1IP, ESRRG, TJP1, PTPRM, TTC23L, CFAP47, PDS5A, DGKK, TSPAN9, TMEM127, BRIX1, GNB1L, MALL, WNT5B, EIF2S3, ADRA2B, LRBA, PLCB1, ZNF841, RAB37, ZC3H8, XKR3, CBLL2, DYNC2H1, CSMD2, LSP1, ATG5, CLBA1, HIPK3, RHOJ, PDCD11, INPP5K, FIBIN, LNPEP, SHMT1, TRIP12, DNAJC6, MTUS1, DOCK1, GYG2, MARF1, MMP17, ZNF682, SMPD4, HNF1B, ADGRD1, DUXB, SHROOM4, MPHOSPH6, TANGO2, ST6GAL2, PSD3, ACOT11, MEAK7, KLHL15, STS, CXADR, TRIM6-TRIM34, PGPEP1L, KATNAL2, BTN3A1, CUBN, MAGEB16, MCTP2, ASTL, JMY, KITLG, DNAI7, POLDIP3, SIGLEC16, TCEAL1, DHRS3, DOP1B, SNX19, MAST2, SLC16A1, SGSM1, MTX2, PRKAB2, CALHM2, ASB9, TEX11, SLC35F2, COL4A4, PLEKHD1, SMS, PLD5, PRORP, UGT2A1, OR3A2, SUMF2, CFAP100, CLTCL1, CDC37L1, CPAP, B3GALNT2, SPATA6L, EFNB1, ZNF761, AHCTF1, LARGE1, ANKRD36, EXO1, SP140L, NLGN1, DGCR2, ERAP2, CAMKK1, NLRP2, SLC22A2, DIPK1C, CLNK, CLDN10, NIPA1, EDA2R, NLRP11, CNTNAP5, GAS7, AFF2, RAF1, SMYD3, CLEC3A, SETD4, VAV1, GGT1, TENM1, RPL36A, DNAJC21, CNR1, SMARCA2, CDH12, ZFYVE1, PCDH9, WDFY4, DAP, FZD10, IRAG2, NPHP1, TAS2R1, XK, SEPTIN6, NLGN3, GPBP1L1, ZDHHC15, ENOX2, MYH8, FRMPD4, BSPH1, PCYT1B, AGR3, CAND2, CACHD1, SGCG, OR4S1, STEEP1, CXCL3, CACNA2D1, DEFB1, CYFIP1, CDH19, CFL2, AK3, TUSC3, CD9, TERF2IP, LHX1, PHF8, KANSL3, ELAPOR1, CLN8, LIAS, CENPQ, SKA1, C8orf34, CDH13, TSSK2, CTTNBP2, TYW1, SPAG16, VRK3, INSR, CD300E, RCAN1, ZDHHC8, ARGFX, C22orf39, HDX, IL2RG, TAF11, FAM151A, DCAF5, PTCD3, SCLT1, COL27A1, NFE2L3, DCPH1, ZMYM5, C9orf72, DDTL, HOMER1, SHPK, RPGR, TFDP2, MYC, NOS1AP, MEI4, MPHOSPH8, PPIE, CAGE1, ELK1, KIR3DL2, RAB17, TVP23C-CDRT4, NXF3, CFP, PHKA2, HS6ST3, RNF17, PDK3, JAK2, AKR1C2, PDE3B, ADAMTS18, SEC23B, CGNL1, RDH13, FCAR, OTC, BCL2L11, PDE1C, SLC60A2, AMACR, GCNT2, CARD11, REV3L, TFRC, MAGEB3, CCDC146, GPHN, TTC8, RRM1, MYH13, LOC102725191, SLC1A1, TRAPPC12, RAI14, CLDN12, VLDLR, LUZP2, PRDM14, OPCML, OR51E2, COL26A1, MAP3K15, MRPL1, PDLIM5, MED15, DCC, RAB5A, CRISP3, FGL1, PKD1L2, PARD3, SV2C, XYLT1, ERO1B, PP2D1, ZNF525, LTA4H, DPPA3, GLUD2, DGAT2L6, PLAC9, TIMM22, ARHGAP10, F11, SLC45A2, ZNF185, AKR1E2, CDKN2A, PNPT1, L3MBTL4, VAV3, AKAP13, MMP11, CASQ2, NID1, SFSWAP, BTN2A2, TTC27, MAD1L1, GCC2, BCLAF3, OXR1, GALNT17, NXPH1, A1CF, RIMBP2, SNX25, UNC93A, KBTBD11, MYH11, PACRG, COX10, TJP2, CD99L2, CBR1, MYO19, ARSF, CYB5A, OR4X1, PTPRD, MYH3, DPCD, EPSTI1, DRICH1, CTNNA3, AKR1A1, CCL5, C18orf63, ATP11A, CYLC2, ZNF626, TYW1B, IL5RA, FAM50A, SERPINA7, TTC23, SLC5A1, NYX, KAT2B, IL1RAPL2, FANCB, TCERG1L, BTBD17, SLC6A14, SPSB1, BCAT1, TMEM132E, XRN1, XDH, SACS, SH3D19, DUSP14, F8, FHIT, CD8B2, NLRP13, HFE, PRKN, SRPX, GALR1, IGLL1, C1GALT1, SPNS3, ALLC, DMD, LPA, P2RY10, ENOX1, ADGRA3, TAF5, BLTP3B, MRAP2, ASAP1, PHEX, TUBA8, CSMD1, GLYATL2, WNK3, PDLIM3, STK32B, ELOVL6, CRCT1, MXRA5, ALDH2, MYO15B, KMO, GAB4, SNTG1, GPR35, ATPSCKMT, TLR3, ADGRE1, SRD5A2, TRMT2B, TGS1, OR51B2, ANAPC4, BCO1, VANGL1, NCAPH, TRPC6, NANOG, TACR1, IGBP1, BBOX1, PXDN, SCN7A, SLC2A14, H6PD, NUDT7, RAN, PPFIBP1, EIF1AX, GPC5, SPNS2, KIAA1671, TMTC2, DEFA5, AMOT, ZNF804B, CCSER1, TMEM121B, FUT6, CYP4V2, DPY19L2, LILRB1, PMP22, UBQLN3, TMX3, USP30, ZZEF1, MAGEB10, ZFP42, CDK14, VPS13D, MUC4, USP8, ZNHIT3, TBCE, PCM1, REG3G, TNR, MRPL40, SLC25A26, GLIS3, ARHGEF10, CEP170, TSNARE1, NBPF19, CXCL2, RAB9A, CASK, DGCR8, SNTB1, BTN3A2, TECPR2, TRPV1, PAK5, CDYL2, USP9X, CNNM3, GRM8, CCDC170, LYST, PIWIL3, CXorf66, DNAI2, ZNF665, WHRN, KAT14, TMEM132C, FBLN7, IDS, ZNF133, CYRIB, ZFPM2, ZNF148, ANKRD12, SHLD1, PNMA3, RCOR1, NXN, SNRNP200, MAGED2, GTPBP10, BAZ1A, IGSF11, NUP153, DENND4C, AVEN, MAGI1, ZFR2, LRPPRC, HCLS1, AKR1C3, OR4B1, N4BP2, STRN, RTL3, CEP162, GBA3, CRYM, XRCC5, PITPNA, COL6A3, DEPDC7, IGF1R, ANKRD39, RNPEPL1, TNFAIP8, AP1S2, MRPL35, CERS3, CNTNAP4, WDR70, TSPAN7, KLF13, TRIM21, SLC7A13, CABIN1, SORBS2, OR4C5, OTOA, M1AP, GALNTL5, ZNF888, BIRC6, STARD7, DHCR24, SERPIND1, WDR64, KARS1, SOX7, BLTP3A, METTL9, ERC1, UGT2B4, ADORA2B, IQGAP1, SNX8, SMCHD1, XXYLT1, SULT1C4, BMERB1, CD274, SLC2A11, ZDHHC19, FDFT1, TMSB15B, IL17RA, PDE8A, CFAP107, GSTP1
Column: 42003_2021_2990_MOESM3_ESM.xlsx-ST12-Unnamed_8
Caption: After quality control we detected a mean of 2.9 deletions (standard deviation 1.6) and 2.**5**  Supplementary Data 1-21

Genes (601): OR5P2, AGBL4, OR2F2, MSH2, FOXB1, ATP8B3, AGBL1, JRKL, APOBEC1, MOSMO, ZNF813, MEAK7, DEFB4B, PTPN18, GSTA1, CHST5, MYH13, SUPT3H, KCNG4, NEK10, PRB2, DGKB, MARF1, SLCO1A2, ADAMTS17, AKR1C8, CHRNA4, MMRN1, ACP6, OR2A12, LYRM4, BBOX1, CCDC170, FLG, RAD51C, NCKAP5, MACROD2, PRR23D2, FIBIN, DPY19L2, ADGRE1, ZNF300, KRT33B, ARHGEF38, H4C6, SYT15, ZNF350, RLN1, ANXA11, NPFFR2, SLCO1B3, DNAJC5B, UGT1A5, RBFOX1, ZNF257, POLR3GL, DPYD, H1-1, LARGE1, PRR23D1, ATG7, CACNA2D4, TEKT5, HBD, HBG1, AR, MPHOSPH6, LILRB5, ZNF525, ACYP2, NXN, STS, GRAMD1C, B4GALNT2, GYPB, RPH3AL, CDRT4, GOLGA8H, ZNF28, CSMD3, PLEKHH2, CLCNKA, KLHDC4, ADGRV1, RERGL, MYH11, GYPA, MPV17L, MALL, LRGUK, STAT3, CYP2C19, CERS3, PAPOLB, MAGEA8, OR2A2, ZNF92, BKGD, KIAA1586, LRRC4C, THSD7B, SPANXA2, OR52I1, RPS9, MEIG1, PTGIS, APOL3, MIPEP, BRCA2, ZNF630, GCNT2, WDR59, STK32B, PDPR, ZNF486, GPC5, NECAB2, VPS53, OR51L1, VWA3A, MUC15, TRIM68, SPATA13, MTHFD2L, SGCZ, SDK1, P2RX7, FARS2, LPP, LPA, HEXB, SUGCT, DMD, RDH16, WDR72, CAPN14, H4C7, ZNF607, C1QTNF9B, UNC13C, OCM, FGGY, IGSF6, LRRC69, PMP22, PRKAB2, IMMP2L, SNRPN, MMP25, BARD1, DPP6, MCPH1, CCDC171, HRG, ZNF600, CSH1, NUDCD1, CRYL1, GPR78, MTMR3, COMMD10, TBC1D5, SNTG2, COMMD1, NREP, SLC25A24, SFTPA1, FLG2, UQCRC2, PDXDC1, NLRP5, WDR41, PRKN, CDKAL1, F2RL2, MZT2B, PROKR2, LINGO2, BCO1, GRIP1, TBXAS1, TARM1, NBPF11, CYP2B6, SLC2A5, IQCC, GOLGA8Q, LMNTD1, TRPM1, MROH2A, MSMB, CDR2, LIX1L, THADA, RARRES1, H2BC9, ZNF727, PTPRT, CEP20, NEIL2, OR6B1, CELA2B, IL32, DDX53, SYTL2, POLR3E, CKMT1A, PDZK1, ANTXRL, FER1L6, NIPA1, USH2A, ITGA10, LIPC, TM4SF5, PTPRD, OR2AG2, SLCO1B1, CTNNA3, SFTPA2, SNX29, KIAA0825, DCLRE1C, SLFN13, BTN2A1, CCDC91, XG, VWDE, OR52M1, CABS1, CNTN4, IQGAP2, EHD3, CEACAM18, OTOA, SPATA6L, ERI1, KDM4C, ASB3, FDFT1, MSR1, SPAG11B, CTSB, DGCR6, OR51S1, PUM3, PDE4D, CDIN1, NLRP2, RNLS, MGAT4C, MAGI1, OTOGL, SP140L, IRGM, FOCAD, UGT2A2, CMSS1, EYS, RMDN2, PCDHGA8, AKR1B1, SLC3A1, SEMA3D, DSEL, ABCC6, LUZP4, UGT1A7, UGT1A6, ALPG, ANKRD35, RBM8A, CYP2C18, SLAMF9, MFHAS1, IMP4, CELA2A, WDR93, FSHR, SMPD4, IL33, GJA8, KCNE3, TTC6, DTX2, PSG9, ANO3, CNTNAP2, TVP23C, VWA1, SPINK5, TXNIP, ARHGAP10, ATAD3B, METTL9, APOBEC3G, DIAPH3, CRPPA, TEX101, EML6, ATP2C2, OR51T1, WSCD1, VAT1L, ERC1, LILRB1, ALPP, PEX11B, CSMD1, OR2A14, TULP2, OR2F1, IL4R, CHEK2, SMR3A, HS3ST3B1, OR7G3, SLC22A2, UPK3B, WFDC1, DLC1, TRPV3, ARRB1, OR2AG1, GLIS3, CTNS, COMT, SLC23A2, ALDH1A2, POMZP3, OR51E1, BPIFA3, NEGR1, TTC39B, NTAN1, MTG2, SPANXC, COL28A1, ZNF347, CNBD1, CDH18, SLC38A8, WFDC3, ZNF804B, TBC1D22A, EEF2KMT, UGT1A4, NBAS, INSL3, TRIM32, MCTP2, LIPI, DEFB107A, EVC, TRIML2, OR52R1, CD36, NLRP8, ATM, CYFIP1, ANKRD34A, SLC28A1, ABCA1, PABPC4L, NPY4R, ZNF385D, CDH13, ZNF286A, TNFRSF19, BCL9, ZNF415, TRANK1, HBG2, SH2D4A, HDHD5, NBPF4, GJA5, TUBGCP5, AGR3, CTH, OR5P3, AGAP1, MMD2, PREPL, MGST1, TEKT3, SDR42E2, PRB1, SAGE1, FMN1, OR51F2, NRXN1, ZNF573, SELP, MYO5A, BMERB1, PAMR1, OR4A47, PRAG1, GALC, PRODH, AKR1B10, RAD51B, VCX, FHIT, GLDC, OR52I2, CNTNAP3, LILRB4, FMO5, ZNF737, PMS2, PDZD9, MERTK, CDC42, CAMKMT, SPAG16, CSGALNACT1, SGCG, AKR1B15, GSTA2, RABGAP1L, PFKP, SERINC5, PNPLA4, CRISPLD2, PIAS3, PUDP, SPANXA1, ABCC1, EEF2K, ZNF160, ATAD3C, SUMF1, RP1L1, TANGO2, GLYATL1, ZFP42, MYOM2, DEFB103B, H3C7, PLA2G6, TMEM232, NUDT7, COL4A2, RADIL, ZNF670, DLG2, ELOA2, BPI, BPNT2, ANKRD36, SIGLEC6, NELL1, RBFOX3, ZNF468, SMYD3, CSHL1, PCDHGB4, CNTN6, TUSC3, GRM7, ZFP37, NPL, KLHL1, BRCA1, CCDC178, DEFA4, DNASE1, GRID2, NUDT17, DEFB106B, SHPK, STPG2, OR6C1, MMP26, CRMP1, CAPZB, MTUS1, PIBF1, FAM170A, GAB2, CCDC38, SLFN12, CD160, CLEC3A, ZNF765, PRR32, UGT2B15, TAFA2, ARHGAP11B, SEC14L5, ATAD3A, EFCAB13, MALRD1, ASTN2, ZNF679, BTBD9, ALDH1L1, UGT2B10, ULK4, NAALADL2, CYLC2, WWOX, ACOX3, AGMO, CACNA2D3, AASS, ASCL3, SEMA6D, GPRIN2, RAD52, MORN1, ARPP19, PCDH15, GH2, DYNC2H1, SPINT4, SMR3B, GPHRB, MBL2, WDPCP, CBR3, ABCC9, VPS13B, VMA22, SULT2A1, SLFN11, TUBA3E, LILRA2, ANGPT2, TRIML1, ALG1, AOC1, UGT1A8, PCDHGB2, GYPE, PLGRKT, ANKS1B, SETMAR, CDH19, CLCA4, ZNF736, EXOC4, TRAP1, PTCHD3, ADAMTS18, MAD1L1, CNTLN, PARVG, USHBP1, C16orf95, NDE1, OPRPN, ARHGAP8, DOCK4, OR1A2, CATSPER2, EDA2R, DEFB107B, CTSE, CEP89, MBD5, RNF216, DNAH11, FANCM, PLEKHB2, EFCAB6, RRN3, POLR3C, AUTS2, BTN3A3, OR2A25, OR4C5, OR2A5, NIPA2, PTGER3, ACSM2B, TMEM231, IL33R, NAALAD2, FILIP1L, NQO1, NPHP1, CHRNB3, ATG4C, FLYWCH1, CPPED1, ZNF320, SCEL, KRT6C, BUB1, UGT2A1, PALB2, MFSD1, C2orf80, GYG2, RNF115, PXYLP1, ZIM3, SP140
Column: 42003_2021_2990_MOESM3_ESM.xlsx-ST16-Supplementary_Data_16_Gene_burden_for_deletions
Caption: After quality control we detected a mean of 2.9 deletions (standard deviation 1.6) and 2.**5**  Supplementary Data 1-21

Genes (1496): MAGEE1, MAGED2, KLB, LLGL2, NLRP4, NLRP7, PTPN20, ARHGAP10, PMP22, UGT2B11, G6PD, INO80E, AGAP4, VCX, EEF2K, ZNF670, FAM9A, SH3D19, RPL39, XXYLT1, TEX47, OR11H6, COX10, OPHN1, SSX7, MAGI1, SMPX, RPL9, IRAG2, DOCK11, MYH11, HDAC9, MAPK9, TVP23C, KCNE1, F2RL1, CLCNKB, C1QTNF9, CHEK2, DYDC1, GSDMA, NUP153, FPR1, ARAP2, ZNF440, GDF3, ZNF665, ZZEF1, FRMPD4, TAFA2, GPHRB, INTS6L, WASHC2C, ATXN2L, OR52D1, DNAH14, DZIP1L, ARPP21, RBM28, CD6, EPSTI1, GALNT17, RHOJ, PDE3B, TANC1, IKBKG, BTN2A1, ZMYM5, USP17L30, MICALL1, TTC8, EFHC2, COL4A4, TRIP12, ZNF92, AFDN, SLCO1B1, ARSL, ARFGEF1, ALDOA, CPVL, SLC25A24, C22orf15, CNR1, LILRA4, PLEKHB2, CSGALNACT1, IDS, USP17L22, PINX1, IGLL1, C22orf42, KDM4C, ADAMTS17, FAM47A, ADA2, ZNF69, TRMT2B, MYT1L, WDR13, GLYATL1, FBXO40, PWWP3B, LAMA5, NGRN, CAPN6, NUTM2B, FAM131C, ZNF727, SH2B1, ZNF679, CPLANE1, ASAH2B, ATG5, WASHC2A, GLOD4, ANOS1, OR2A5, SPACA4, STXBP6, SYN3, PCM1, RABEP2, ZNF81, COMMD10, RRM1, POLR3GL, CLDN12, FAM8A1, USP7, P2RY1, MAGEA11, SSX5, BRIX1, SRBD1, DCAF12L1, UBQLN3, GOLGA6L2, GMDS, GPR142, USP17L26, MAP3K4, ARHGAP11A, WDR36, AGAP1, MYH8, SLC3A1, DNAJC6, AKR1C2, FDFT1, YIPF6, ACTRT1, MT1M, CXCL3, IFT22, SYN1, STK32B, NIPA2, TMEM31, ABCC4, GOLGA8Q, LAPTM5, C1QTNF9B, LCP1, TXNIP, ESS2, LGALS8, TLCD3B, DYNC2LI1, ENOX1, DNASE1L1, KIAA1217, ZNF350, ZNF630, ACTRT2, SOWAHC, AMELX, CT45A2, MAPK3, ATP5MK, DEFA1, RFPL2, TIMM22, DDT, UBE2G1, NRP1, YPEL2, PDPR, CMPK1, AFF2, ELOVL6, CUBN, UPRT, ZFR2, POLA1, CSTF3, USP18, SIRT2, OR4X2, SGMS1, PIP5K1B, SSX2, MT1X, DNAJC21, KIFC3, PLEKHA5, C1GALT1, INSL6, MAGEA8, KANSL1, KIF19, VIT, EIF1AX, SLC25A6, ANKMY1, BEX3, MAGEC3, CYP2C8, GYPB, C21orf140, TAB3, OR4B1, OR4A47, ANKS1B, SPACA5B, ITIH6, GLDC, KIF1A, MED15, ALPG, TEX11, HUNK, CORO7, MTMR1, MSR1, MYC, CD9, ANKRD44, YWHAG, AGMO, SHROOM2, ASMTL, DPPA3, IGBP1, IL3RA, TJP2, CEP85L, CRLF3, ANXA11, BTBD8, BCL9, RBM3, SPNS3, PLD5, SYTL5, HSFX2, SMS, NUTM2E, ZDHHC8, RPS9, PSD3, DEPTOR, MTX2, TBX10, DMXL1, DLG2, XRCC5, ZNF577, REEP1, TYW1, CT45A6, VANGL1, C8orf48, ZDHHC2, AKAP14, SORBS2, ARHGAP11B, MORF4L2, BANK1, MT1F, B3GALNT2, DNER, POLDIP3, FAM90A26, GRM7, CTNNA3, MBD3L3, INSR, LILRB1, BLK, ANKS1A, ZNF93, FGFR2, GNL3L, JADE1, NSDHL, XK, RGPD5, FAM156A, MGMT, GOLGA8H, BMERB1, SNTG1, PRRT2, RPS3A, ANKRD35, SLC22A2, AQP12B, NPHP1, PDE11A, PDE4D, CRKL, SDR42E2, ZNF160, DSG3, ADARB2, ARL13A, CNTN4, HK2, SULT2B1, SMYD3, HAO2, POLR1A, ARL15, TTC23, CSAG1, ASPHD1, OR2F2, KLRK1, CHN2, CBR3, PDE1C, ERCC2, MZT2A, ZNF774, SLN, ACSM2B, ZNF682, PI4KA, ERAP1, XDH, RPS6KA2, HECW2, GSTT1, PRPSAP2, ZNF439, MAGEB2, NLRP13, SCN7A, CYB5D2, SRPX, MAMLD1, SV2C, TCEAL7, NIPA1, CASK, REPS2, ZNF432, CD300LD, GUCD1, DHRS3, SYNM, PPFIBP1, NPIPA1, SACK1E, ZNF765, BTK, MBD3L2, P2RY10, CPA6, MTM1, ARMCX5, MGAT4C, ZNF615, MYH6, POLQ, BTBD17, TBL1X, MMP25, DLG3, SPNS1, PCLO, PLN, BHLHA9, ZNF185, MTAP, WWC3, RPL10, CD160, STK26, SDHB, ADAMTSL1, RTL9, OR2A14, LEPR, SLC30A10, PIK3C3, ZNF331, SGSM1, AGTPBP1, CYP2D6, DSG4, OR52B6, EOLA2, LEPROT, MXRA5, TRPM1, GPBP1, MYH4, DPRX, ZNF415, FUT6, TSPYL2, CRLF2, SNX29, AADACL3, MSH2, EDA2R, ABCC6, TRIML2, THAP7, PIK3CB, BRDT, USP17L13, DUSP21, TCEAL3, NFAM1, CLDN5, IGF1R, LUZP2, CD300E, CNTNAP3, SLC16A10, ZG16, KIF26B, KAT2B, SAGE1, PKN2, TTLL2, KRT84, GUSB, ITGA10, UQCRC2, CRTC3, SARAF, RNF138, MROH7, ICA1, ACER2, ATAD5, XKRX, STARD8, USP17L19, ACAD10, CD300LF, SMCO2, SERPINA7, VWA3B, PRODH, SLC2A9, AFF1, ARL14EPL, MORC1, RTKN2, N4BP2, RBFOX1, VWA3A, TSPAN9, LRBA, STK38L, NUDT8, NDUFV1, ESRRG, GCNT2, GYG2, USP31, WDR64, DDX19A, SLC5A4, PTPN18, GPHRA, MT1H, SLCO6A1, PACSIN2, PLCB1, PUDP, PSPC1, MFSD6, RUNX1, ALDH3B2, SH3RF1, CAP2, ARVCF, VPS53, POLE4, CGNL1, SNAP29, CCSER1, GAB1, PADI3, HEATR5A, ATP6V0D2, TMTC2, RSU1, TUSC3, MAGEA12, AEBP2, FAT1, FKBP6, FXN, PIK3R3, LAMA1, KNG1, MBD3L4, PAGR1, TRIM21, PMM2, MALL, AGPAT4, TCEANC, CT45A1, HIRIP3, OR2F1, PRKAB2, CHRFAM7A, MMP17, ZNF862, GYPE, CDH13, NBN, GP6, CLTCL1, CEACAM6, COX18, ANKRD36, MERTK, MSMB, BAZ1A, TMEM255A, ZNF45, DISC1, CYBB, DLGAP2, LRRC37A, NUP98, CLTRN, TCEAL4, SP140, CTSB, SLC5A10, ATP11C, LIAS, EXOC4, PARP4, LZTR1, KATNAL2, PRKCZ, BEX2, DNAI2, KLF8, SYAP1, CSMD1, UGT2B17, NBPF11, NPBWR1, DEFA3, NLRP11, GABRA3, DGAT2L6, FBXO36, FAM117B, UGT2B15, SLC7A13, GSTM1, TTC19, SSC4D, AK3, CT45A3, FGA, RLN1, GPM6B, NUP155, MYOM2, ACE2, OTC, NLGN4X, LTA4H, DEFA4, ARHGAP15, LYG2, PDE8A, NPAT, CALHM1, IGSF6, USP17L17, TSSK2, STRN, DCAF8L1, CYP2C19, ZNF695, FGL1, SMPD4, MTUS1, LRRC30, FAM149A, FAM185A, LUZP4, TCAF1, TAMM41, CT45A5, MEAK7, PLD4, MPHOSPH8, PICALM, ZNF614, CFAP107, TUBA3E, VCX2, LGR5, PF4, ZFX, WDR70, NTAN1, ZNF473, CTPS2, DCLRE1C, CACHD1, MEIG1, DTX2, PHF8, SPACA5, ERC1, SFTPD, ZAR1L, ADGRE1, OR2A2, XAGE5, MAGT1, SPNS2, TBL1XR1, GAREM1, SLC7A4, TUFM, GNB4, TTC28, RNF125, VEGFD, NPIPA5, CXorf66, RINL, KLC3, ATP2A1, ARHGEF10, OXCT2, TEX101, ANKRD30BL, AKNA, NSUN7, SFSWAP, PLAC9, SYT15, PDXDC1, SLCO1A2, CREM, UGT2B10, ATP6AP1, PPP4C, AIFM3, APBA2, SLC60A2, GPR39, ARHGEF4, XIAP, GAB4, SPPL2A, RARRES1, RAI14, UFD1, SUGCT, GTF2H3, TRPM2, MAGED4, GK, SOX7, CDC42, TRPM7, ZNF124, CAST, FAM47C, CXADR, LYN, GOLGA8A, TTC27, EML1, TRIM61, ARRB1, CALHM2, DACH2, MYO18B, ASB9, BRCA1, AGAP9, DEFA5, ZNF320, CHST5, POLL, SNRPD3, TTC23L, ZNF613, HSFX1, RFLNB, SKA1, PLEKHD1, SACK1G, RBMXL3, PTPN2, GPRC5C, PPM1K, RAD1, DNAJC15, MAP2K3, BCLAF3, UGDH, TRIML1, RNF135, H6PD, PRPS2, RAB37, TRIM34, SHROOM4, PEX11B, ALKAL1, EAPP, GK5, XKR3, DENND4C, RP9, ZNF763, CABIN1, ZNF555, ZNF649, SEMA5A, PIR, BUB1, CLBA1, SH2D4A, ANTXRL, THBS2, KRT8, ZNF90, SCARF2, CHRM3, GAS7, BCAT1, CHIC1, KRT85, CNTLN, CNTN6, FRY, TMSB15B, SPATA13, BLTP3B, MAGEA9, IMMT, NCOR1, B3GLCT, NPY4R, P2RX6, RTL10, TMEM254, PRKDC, FMN1, LINGO2, CD300A, KIF25, PIWIL1, SHCBP1, TMEM69, PLA2G6, XYLT1, CCL3, ZNF70, GALNT11, CASQ2, NLRP12, CTAGE6, ASAP1, USP17L29, SMG1, KCTD13, LIAT1, ANKRD34A, PCDH11X, FRMD1, LTBP1, MID1, SUMF1, GDPD3, HDHD3, SAMSN1, MTMR10, EPHX4, ORM2, DGKB, BCR, VAV3, BTRC, SPSB1, ARL4D, DGCR6, LDOC1, YTHDC2, FPR3, PTPRN2, GPRIN2, NFKBIA, OR2A12, ZNF75D, CSMD2, ITM2A, DPCD, CA5B, XAGE3, GOLGA8S, PP2D1, USP17L18, ZNF449, RNF216, GPRASP1, RXYLT1, UNC93A, PAK5, IL4R, HSD3B2, ARSH, TENM1, GABARAPL2, PPP1R13L, ZNF813, SMIM14, TECPR2, AWAT1, THSD7A, RASGRP3, FMR1NB, TRAPPC8, BIRC6, CTNNA2, MTNR1A, SNRPC, IL13RA1, RTN4R, ARHGAP6, RNF115, SSX2B, WWOX, PRR32, DIPK1C, CARD11, PHKA2, FAN1, DERL3, SLC2A11, VSIG4, OR52K2, ZMYM2, PTPRM, GRID2, REV3L, COX5B, MBD3L5, VRK3, KRT86, LARGE1, MALRD1, LILRB2, FGD1, GRIN2A, AQP12A, MAPKAPK5, EGFL6, FAM9B, HAPSTR1, GJA5, PRDM16, CDK14, MBTPS2, CSF2RA, MRPL1, IGSF11, DAPL1, ADAMTS2, USP17L24, NCKAP5, MSL3, DRICH1, TLN2, IGSF1, DEFB134, NCOA4, SLC10A2, OR4X1, AP3S1, PBDC1, ASAH2, SLC35F2, VPS13D, ACY3, ERAP2, ANXA8L1, CUL2, HBG1, ZP3, CARHSP1, YY2, QPRT, ATM, GDI1, RNF130, LPA, CERS3, GLIS3, SERPIND1, MT1B, COMT, VWA8, OXA1L, HCCS, CDK13, UPB1, RASGEF1C, KCNE2, IL13RA2, ZFPM2, DGCR2, XG, SLC39A9, TBX6, DDTL, TMEM35A, DEFA6, TANGO2, USP17L28, C8orf34, LILRB3, RIMBP3, SVOP, PASD1, PDZD9, GEMIN4, CFP, COL27A1, ARL17A, TMEM131, USP17L11, LANCL3, ELOA2, STS, PIK3CA, PTCD3, TCEAL9, RTL3, KBTBD11, CHORDC1, SI, NAALAD2, ENOX2, MVP, MCHR2, GYPA, OR52B4, CYP2R1, ST6GAL2, RBM19, PDHA1, ADAMTS18, KLHL13, CNST, ZNF626, KIF13A, MUC4, KCNMB3, GOLGA6L1, CDKN3, AMER3, EDA, ROS1, DOP1B, GRIN3A, OR4C13, ANAPC1, WHRN, ZNF554, ABAT, ABCC1, ZNF182, COL28A1, AIPL1, POLR3C, VCX3B, NFATC2IP, SLC25A26, PPIE, TIMM23, SIMC1, ATR, ALDH2, OR4C5, MAP7D2, MYH1, C22orf23, CUL5, MCF2, MCF2L, FIMP1, DMD, TNR, SPANXD, PARS2, RGPD6, TCEAL5, OR4C12, RPS6, TSC22D3, FERMT2, TUBGCP5, SH3GL2, STXBP5L, FAM50A, TWSG1, CCDC91, SLC19A3, MT1A, AHR, PTHLH, CHRNA7, ARL17B, TUBA3D, FOXQ1, CDC42EP3, OTOA, YWHAE, GPR173, NXN, PLS3, ANXA8, MAGEC1, PRORP, TMEM231, USP17L5, RPL38, ANO2, OR4S1, BRCA2, GOLGA8N, USP17L25, DGCR8, CNTNAP5, FPR2, RGL4, SPANXN5, ZNF736, FMO5, SETD4, ZFP42, ACP6, HBG2, TMEM219, NKAP, PHEX, ANKRD33, PNPT1, IMMP2L, PRKCE, FGF13, DEFA1B, CSPP1, RCOR1, USP17L20, ATP2C2, OR2G3, LSP1, ARSF, PPP3CC, IL32, LILRA3, TSPAN8, CXCL2, NLRP8, ZNF74, ADGRG2, YY1AP1, FOXR2, TCTN2, CYP2C9, SPANXC, USP17L10, NAALADL2, IL1RAPL1, ATF7IP2, KCNS3, GPR174, DPY19L2, CLCN4, ANKFY1, TFDP2, METTL9, PDK3, KRT83, CCDC74B, TMX3, PNMA3, PAK2, SCCPDH, MTOR, IL1RAPL2, CMA1, MAGEA1, SCLT1, USP17L15, CAMSAP2, PPEF1, PRKN, SLC2A14, ZNF669, ACTR1B, UBQLNL, SMARCB1, UXT, MT1G, RCAN1, DLC1, DIS3L2, TRARG1, PIAS3, TFB2M, EZHIP, NDE1, CNTNAP2, TLR3, EYS, PPP2R5E, DPP6, ZNF841, DEFB131A, CEP20, TRIM16, MAGEA9B, NXF3, HAUS6, SLC39A14, TMEM185A, PDZK1, WDR1, NOMO1, AGBL1, TMEM186, KLHL4, YPEL3, P2RY4, HS3ST3B1, BLTP3A, RANBP1, NRCAM, MYH13, LRCH2, LILRA5, DHX8, TRPC5, LILRA6, DOC2A, MARF1, LIX1L, H2BW2, MOSMO, ARGFX, BTN3A3, SORCS2, ZNF486, VWF, PRKACG, RPH3AL, GNA14, BBS9, TGS1, LRRC37A2, DYNLT3, LHFPL1, CFAP47, TTC4, UPK3B, AGPAT5, THSD7B, DMGDH, RAF1, GRK3, TMEM158, CETN2, CYRIB, NAT1, TNFRSF19, DOCK1, TSPAN7, COBLL1, UPF3B, DEFB135, RAB40A, AADACL4, TCP11L1, MIF, SHMT1, GPRASP3, SLC16A14, GPR82, DYDC2, FAM177A1, TCEAL8, MORN1, NDP, BMP8B, BMX, FIBIN, BHMT2, H2BW1, GPRASP2, TBC1D22A, CT55, POM121, APOO, BSPRY, TERF2IP, SLC6A3, TRIM50, SPAG16, SKAP1, THADA, MIPEP, MATN1, APOD, S100G, ZNF491, CDIPT, TLCD3A, ACOT11, TAF11, SLC7A7, DEFB1, CXCL5, EHF, LRRC75B, LPAR4, MAFF, ZNF557, CDRT4, FAM168B, MRPL35, RB1CC1, TTYH2, TTC22, TERT, HEPH, SP140L, ZNF66, SPANXA1, SUSD2, BHMT, ZSCAN5C, CIMAP2, RAB5A, FBXW4, KLHL34, GOLGA8B, H2AP, VMA22, ZNF616, MMP11, SDK1, FAM156B, ZNF275, MAGED1, TXNRD2, HTR2C, IQGAP1, KLHL22, FANCM, NTF3, CLPTM1L, SEZ6L2, C22orf39, ANKRD9, NEMP2, ORM1, HSPH1, CEP170, ZNF286A, SPN, ZNF639, TMEM132D, PXDN, RYR2, JAK2, LRRTM3, F8, NLRP5, USP17L27, OR2A25, SLC5A1, PRIM2, LIMS3, ADAMTSL3, POLR3E, RAP1GAP2, USP17L21, MAD1L1, ATP6V0E2, TSNARE1, TRMT1L, TSNAX, LRRC28, NBPF6, CPXCR1, CD36, CYFIP1, BEX4, SACS, RTL5, GSTM2, CALN1, DLGAP1, TRIT1, TFRC, XRN1, CCT8L2, OR4N4, ABCA1, VCX3A, TMPRSS11E, OTUD7A, LPCAT1, RCBTB1, FAM47B, PACRG, STEAP1, TGFBR3, PPP2R3C, HIPK3, ACACB, IMP4, KLHL27, ATP6V1G1, TCEAL1, FHIT, SLCO4A1, MT1E, LILRB4, PGM5, OR4M2, CPAMD8, GPCPD1, VGLL4, MCPH1, ATP7A, KIAA1586, MAP3K15, CDH1, BMAL2, CDR2, KCNIP4, RBM8A, DPYS, GPR34, GNG7, CLNK, NUDT17, DYNC2H1, DEFB136, TTYH1, MAP4, BCO1, MAZ, ZNF28, AKAP13, RDH13, HK3, ANKRD17, ALPP, PPBP, RRN3, DIAPH2, ZNF468, LILRB5, MZT2B, ELK1, PGPEP1L, MAST2, ZNF700, USP17L23, SMIM11, POMZP3, TAOK2, AHNAK2, KIF22, OR13H1, GPBP1L1, BBOX1, AKR1C1, GUCA1C, GLRA2, OR51M1, TBCE, PRKX, ARSD, ATP12A, MRM3, DAO, PNPLA4, VMA21, EOLA1, ZNF804B, PTPRJ, APBA1, RAB39A, PAPOLG, CNKSR2, RAD51B, STEAP2, SYNE1, GNB1L, ETV4, CACNA2D1, CD19, KMT2C, OR4C3, RGS7, ZNF525, SHLD1, HJV, LYG1, TMEM268, PDCD11, SLIT1, SPECC1L, LNPEP, CCDC102B, LVRN, APBB1IP, TFDP3, USP9X, PDS5A, XRCC2, GJA8, SGCG, NRK, SH3KBP1, KDM6A, USP17L12, IL5RA, TRIM6, CEP164, SWT1, PRAMEF12, ARHGAP28, NXPH1, SLC1A1, OR6B1, CD300LB, A4GALT, AR, LAT, C16orf54, TRDN, PRRG1, CFAP91, RPF2, NLRP9, USP25, MPV17L, ZNF347, ABR, SPANXA2, TBC1D25, ANKRD12, MAGED4B, L3MBTL4, GPR143, CD300C, PRPH, RCL1, AK8, BTG3, ADORA2A, ZDHHC15, SYK, PARD3, RNASE3, MFN1
Column: 42003_2021_2990_MOESM3_ESM.xlsx-ST17-Supplementary_Data_17_Gene_burden_for_duplications
Caption: After quality control we detected a mean of 2.9 deletions (standard deviation 1.6) and 2.**5**  Supplementary Data 1-21

Paper: PMC8766486 (part 2 of 3)
